Paper: PMC7931602
Source: Rummagene, which extracts columns of genes from supplementary tables. Genes are given as human symbols even where the study used another organism, and not in the table's order.

Column: 13148_2021_1032_MOESM1_ESM.docx-0-Gene; 13148_2021_1032_MOESM1_ESM.docx-2-Gene
Caption: Figure **1**  Additional file 1: Table 1. Genome-wide DNA methylation association study identified 38 CpG sites significantly associated with maternal smoking during pregnancy in 954 mother–newborn pairs from the Boston Birth Cohort. Additional file 1: Table 2. Genome-wide DNA methylation association study with maternal smoking during pregnancy: Comparison of significant CpGs among total sample, Blacks only, and non-Blacks only. Additional file 1: Table 3. Methylation mediation effect of each of the 38 single CpG sites on the maternal smoking-newborn birthweight association in 954 mother–newborn pairs from the Boston Birth Cohort. Additional file 1: Table 4. Single CpG, single gene score, and combined multiple gene mediation analysis on the maternal smoking—newborn birthweight association, among 504 male newborns in the Boston Birth Cohort. Additional file 1: Table 5. Single CpG, single gene score, and combined multiple gene mediation analysis on the maternal smoking—newborn birthweight association, among 450 female newborns in the Boston Birth Cohort. Additional file 1: Table 6. Single CpG, single gene score, and combined multiple gene mediation analysis on the maternal smoking—newborn birthweight association, among 679 Black newborns in the Boston Birth Cohort. Additional file 1: Table 7. Single CpG, single gene score, and combined multiple gene mediation analysis on the maternal smoking—newborn birthweight association, among 275 non-Black newborns in the Boston Birth Cohort. Additional file 1: Table 8. Characteristics of mother–newborn pairs included (N = 954) versus excluded (N = 7555) from this current study. Additional file 1: Figure 1. Illustration of the relationship between maternal smoking categories (0 = never, 1 = quitter, 2 = current) and GFI1 gene score (Panel A), AHRR cg05575921 (Panel B), and CYP1A1 gene score (Panel C); and between smoking categories (0 = never, 1 = quitter, 2 = current) and birthweight (Panel D), in 954 mother–newborn pairs from the Boston Birth Cohort. Additional file 1: Figure 2. Manhattan and Q-Q plots for the EWAS analyses in cord blood in associations with maternal smoking, in Black (Fig 2A) and non-Black subset (Figure 2B). Grey dotted line represents the epigenome-wide significance cut-off after Bonferroni correction, and the red dotted line represents the epigenome-wide significance cut-off with FDR< 0.05; Genes in red represent known genes associated with smoking as identified in previous studies. Additional file 1: Figure 3. An illustration of our sequential analytical methods to dissect the interplay of maternal smoking (X), cord blood DNA methylation (M: mediator), and newborn birthweight (Y), where C’ represents the direct effect of X on Y. Additional file 1: Figure 4. Distribution of cotinine/hydroxy-cotinine by smoking status: Panel A: cord plasma cotinine/hydroxy-cotinine by maternal smoking status; Panel B: maternal plasma cotinine/hydroxy-cotinine by maternal smoking status. Additional file 1:  [...]
Genes (16): GCNT3, UFD1, GFI1, CDH2, FBXO16, CYP1A1, CNTNAP2, POLR1E, PRPF38B, ZNF835, ZNF747, AHRR, ST3GAL5, ATP9A, MEIS1, DHRS3

Column: 13148_2021_1032_MOESM1_ESM.docx-1-Unnamed_2
Genes (24): KCNAB2, ANK3, DNAJC11, JMJD8, DHRS3, CYP1A1, UFD1, KMT5B, MEIS1, ATP9A, ST3GAL5, CNTNAP2, FBXO16, GFI1, ZNF688, MBD3, POLR1E, GCNT3, PRPF38B, CDH2, ZNF835, AHRR, MYLK, ZNF747
